Paper: PMC9486169
Source: Rummagene, which extracts columns of genes from supplementary tables. Genes are given as human symbols even where the study used another organism, and not in the table's order.

Column: fgene-13-938712.nxml--name
Caption: nodes based on the degree centrality, betweenness centrality, and closeness centrality are shown in **Table 3**  The top 10 hub nodes in the protein–protein interaction networkCTNNB1EGFRSPTAN1CALM2PTK2ARSHHBCL2L1MYCNCTNNA1CDH17YWHAZNCAM1SMAD2MEF2A
Genes (15): AR, BCL2L1, CALM2, CTNNA1, CTNNB1, EGFR, EPHA2, GNA12, MYCN, NCAM1, PTK2, SH3GL1, SHH, SMAD2, SPTAN1

Column: fgene-13-938712.nxml--name_1
Genes (15): AR, CALM2, CTNNB1, DDX1, EGFR, FASN, GNA12, NAT10, NCAM1, NPS, PTK2, SH3GL1, SHH, SPTAN1, TBL1XR1

Column: fgene-13-938712.nxml--name_2
Genes (15): AR, BCL2L1, CALM2, CDH17, CTNNA1, CTNNB1, EGFR, MEF2A, MYCN, NCAM1, PTK2, SHH, SMAD2, SPTAN1, YWHAZ
